Paper: PMC6056626
Gene lists read by software from the paper's tables and supplementary files (Rummagene). Names were converted to human gene symbols, whatever the organism studied; row order is not kept.

Column: Data_Sheet_2.xlsx-AnnotatedPeaks-Gene_symbol
Caption: extrinsic apoptotic signaling pathway via death domain receptors (Figure 5A and Supplementary Data Sheet **S2**)  Click here for additional data file
Genes (1933): AASDHPPT ABCA12 ABCA4 ABCA5 ABCC11 ABHD11 ABHD4 ABHD5 ABI3BP ABTB3 ACAT1 ACE2 ACKR4 ACMSD ACOT1 ACOT4 ACP7 ACSS3 ACTB ACTR3C ACVR1 ACVR2B ADAM23 ADAM32 ADAMTS12 ADAMTS15 ADAMTS16 ADAMTS19 ADAMTS8 ADAMTSL3 ADAP2 ADARB2 ADCY10 ADCY2 ADCY7 ADGB ADGRD1 ADGRG1 ADGRL2 ADGRL3 ADGRV1 ADIPOQ ADIRF ADISSP ADORA3 ADPRH ADRA1A ADRA2A ADRA2C ADSS2 AFF2 AGBL4 AGPS AGR2 AGR3 AGTPBP1 AGXT2 AIM2 AKAIN1 AKAP12 AKIP1 AKNA AKR1B1 AKR7A3 ALDH3B1 ALDOC ALG10B ALG9 AMBP AMTN ANAPC16 ANGPTL1 ANGPTL2 ANK3 ANKEF1 ANKFN1 ANKRD2 ANKRD22 ANKRD62 ANKS1B ANKS6 ANO10 ANO5 ANOS1 ANPEP ANXA2 ANXA9 AP1S3 AP5M1 APLP2 APOA2 APOBEC3C APOL6 ARAF ARFGAP3 ARHGAP30 ARHGAP32 ARHGAP39 ARHGAP40 ARHGAP42 ARHGEF10L ARHGEF11 ARHGEF19 ARHGEF26 ARHGEF38 ARHGEF6 ARID4B ARID5A ARID5B ARL11 ARL4A ARL6IP5 ARMC1 ARPIN ARPIN-AP3S2 ARSD ARX ASB17 ASB5 ASCC2 ASCL2 ASCL4 ASPM ASTN2 ATM ATOSA ATP11C ATP13A4 ATP2B4 ATP2C1 ATP2C2 ATP6V1C2 ATP6V1G1 ATP8B1 ATRAID ATXN1 AVPI1 AVPR2 AXL AZGP1 B3GNT5 B9D2 BANP BARX2 BASP1 BATF BCAM BCAS1 BCKDHA BCL6 BCL9 BCO2 BDKRB1 BEX5 BHLHE40 BICDL1 BIRC7 BLNK BNC1 BNIP3 BNIPL BPI BPNT1 BPNT2 BRCC3 BRF1 BRICD5 BRINP1 BRINP2 BRINP3 BSCL2 BSPRY BSX BTBD18 BTBD19 BTG4 BUB3 C10orf53 C10orf67 C10orf95 C11orf86 C12orf42 C1QTNF7 C1orf115 C1orf116 C1orf141 C1orf210 C1orf74 C1orf94 C20orf141 C2CD2 C2CD4A C2CD4D C3AR1 C3orf52 C3orf85 C5orf52 C5orf58 C8orf88 C9orf152 C9orf78 CA12 CA5B CA6 CA8 CABLES1 CACNA1D CACNA1E CACNA2D3 CADM1 CALB2 CALCOCO2 CALML5 CAMK2B CAMK4 CANT1 CAP2 CAPN11 CAPN13 CAPN2 CAPN8 CAPN9 CAPSL CARD14 CARD16 CARD19 CARS1 CASP1 CASP2 CAT CAVIN3 CBLC CBLN1 CCDC12 CCDC146 CCDC175 CCDC180 CCDC181 CCDC185 CCDC22 CCDC60 CCDC8 CCDC80 CCDC86 CCDC88B CCDC89 CCDC9 CCDC9B CCL28 CCNG2 CCR3 CCR5 CCSER2 CD151 CD164L2 CD1D CD248 CD320 CD46 CD55 CD74 CD80 CDC37L1 CDC42BPG CDC42EP5 CDC42SE2 CDC50B CDC73 CDCA4 CDCA7 CDCP1 CDH1 CDH15 CDH24 CDH26 CDH5 CDK4 CDK5R2 CDK6 CDON CDS1 CDYL2 CEBPG CELF3 CENPL CERKL CFAP126 CFAP157 CFAP184 CFAP251 CFAP276 CFAP299 CFAP45 CFAP68 CFAP90 CFAP92 CFAP95 CHD1L CHDH CHEK1 CHMP4C CHMP7 CHRM1 CHRNA9 CHST12 CHST15 CHST4 CHTOP CIB2 CIMAP2 CISD1 CIT CITED2 CKMT2 CLCN6 CLDN1 CLDN16 CLDN25 CLDN3 CLDN4 CLDN8 CLEC2B CLIC2 CLMB CLN8 CLOCK CLPTM1L CLSTN2 CLU CLVS1 CMTM3 CMYA5 CNKSR1 CNKSR3 CNTN1 COA6 COBL COL1A2 COL22A1 COL6A1 COL6A3 COL7A1 COLGALT1 COMMD7 COMTD1 COP1 COPS6 COX14 COX7B2 COX7C COXFA4L2 CPA4 CPA6 CPSF1 CPT1A CRACR2A CRACR2B CRCP CRCT1 CREB3L1 CREG1 CRHR2 CRIP2 CRIP3 CRYBG1 CRYBG2 CRYGN CRYM CSF3R CSGALNACT1 CSN3 CSNK1G1 CTNND1 CTU2 CTXN1 CWH43 CXCL1 CXXC5 CYFIP2 CYP26A1 CYP27B1 DAAM1 DAD1 DAO DAPP1 DARS2 DAW1 DAZAP1 DCAF4 DCBLD2 DCLK3 DCP2 DCPS DCUN1D3 DCUN1D5 DDB2 DDHD2 DDX10 DDX25 DDX31 DDX60L DECR1 DEFB116 DEFB121 DEGS2 DENND2A DENND2D DENR DEPDC1B DEPTOR DERL1 DERL3 DGKD DGKG DHRS7 DHX32 DIRAS2 DIXDC1 DKK2 DLAT DLX2 DLX3 DLX6 DMKN DMRTA1 DMTN DNAAF11 DNAH14 DNAH3 DNAI3 DNAJC19 DNAJC5B DNASE2 DNM1L DNPEP DOCK7 DOK2 DOK6 DOK7 DOP1B DOT1L DPH1 DPYSL4 DRAP1 DRC12 DRC8 DRD2 DRGX DSEL DSG2 DSP DTL DUSP10 DUSP19 DUSP2 DUSP23 DUSP26 DUSP5 DUXA DYNLRB2 DYNLT1 DYNLT4 DZIP1 E2F1 E2F7 EBNA1BP2 ECHDC1 ECHDC3 EDARADD EDEM3 EDN1 EDNRB EEF1B2 EFHD2 EFL1 EHF EHHADH EI24 ELAPOR1 ELAPOR2 ELAVL2 ELF5 ELFN2 ELL2 ELL3 ELMO3 ELOVL1 ELOVL4 ELOVL7 EML1 EMP3 EMX2 EN1 ENAH ENC1 ENDOU ENO4 ENPP4 ENPP5 ENTPD2 ENTPD3 EPCAM EPDR1 EPGN EPHA1 EPHB1 EPHX2 EPN3 EPRS1 EPS8L2 ERCC6 ERGIC1 ERGIC2 ERI2 ERRFI1 ERVV-2 ESAM ESPN ESR1 ESRP1 ESRP2 ETS1 ETV7 EVA1B EVL EVPL EVPLL EVX1 EXOC5 EXOC6B EXOSC1 EXPH5 EXT1 EYA4 F11R F2 F2RL1 F2RL2 F5 FA2H FAAH2 FAM110C FAM111B FAM133A FAM184B FAM20B FAM217B FAM219A FAM221B FAM227B FAM25A FAM50B FAM78B FANCB FANCD2 FAP FASLG FAT1 FAXC FBN1 FBN2 FBXO16 FBXO41 FBXO47 FBXO7 FCGRT FCRL6 FDX1 FDXACB1 FEM1B FERD3L FEZ1 FFAR4 FGF12 FGF2 FGF21 FGFBP2 FGFBP3 FGFR2 FHL2 FILIP1 FKBP2 FLI1 FLNC FMO1 FMO3 FMO4 FN1 FNBP1L FOCAD FOLH1 FOXA1 FOXF2 FOXG1 FOXL1 FOXL2 FOXL2NB FOXQ1 FOXRED1 FRAT2 FREM2 FREM3 FRK FRS3 FST FUNDC1 FURIN FYB2 FYRD1 FZD3 FZD6 FZD8 GABRA1 GABRB2 GABRE GADD45A GADD45G GALNS GALNT15 GALNT3 GAMT GANC GASK1A GASK1B GATA3 GBP4 GBP5 GCOM1 GEM GEMIN7 GFER GFM1 GFRA2 GGCT GGTA1 GINS2 GIP GJB4 GJB5 GKN1 GLB1L2 GLIS1 GLIS3 GLOD5 GLRA1 GLRA3 GLRB GLRX5 GLYATL1 GMPS GNA13 GNA14 GNAT3 GNGT1 GNMT GOLGA4 GOLGA7B GOLT1A GORAB GOT2 GPATCH1 GPATCH2 GPD1 GPM6B GPR107 GPR151 GPR156 GPR160 GPR173 GPR183 GPR37L1 GPR45 GPR68 GPR85 GPRC5C GPX1 GPX4 GRAMD1B GRB10 GRB7 GREB1 GRHL2 GRHL3 GRIA4 GRIK1 GRIK3 GRIK4 GSE1 GSTP1 GTF2B GUCA1B GUCY1B1 GYPC H1-5 H2AC11 H2BC11 H2BC17 H2BC3 H3-3B H3C11 H3C12 H3C8 H4C4 H4C9 HADH HAND1 HAPLN1 HAUS8 HAVCR1 HCAR1 HCCS HCST HDAC11 HDHD3 HEATR1 HEATR6 HECTD2 HEG1 HES1 HES2 HEY2 HFM1 HGD HID1 HIF1A HIGD1A HINT3 HMGCLL1 HMGXB3 HMSD HMX1 HNF4G HNRNPLL HNRNPU HOATZ HOOK3 HOXA1 HOXA3 HOXA4 HOXC10 HOXC12 HOXC9 HOXD13 HOXD8 HOXD9 HPCAL1 HPGD HR HRH1 HROB HS3ST3A1 HS3ST3B1 HS6ST3 HSBP1 HSBP1L1 HSD11B2 HSD17B14 HSD17B7 HSF4 HSP90B1 HSPA8 HSPB8 HSPD1 HTATIP2 HTR1A HTR1B HTR1D HTR1E HUNK HYDIN HYPK IARS2 ICA1 ID1 ID4 IDH2 IER5 IFFO1 IFIT2 IFIT5 IFITM10 IGF1 IGF2BP3 IGFBP1 IGFBP6 IGSF1 IGSF9 IGSF9B IL10RA IL17RB IL17RC IL17RE IL18 IL18RAP IL1B IL20RA IL23R IL31RA IL7R ILDR1 INA INPP1 INPP4B INPP5A INPP5B INPP5J INSYN2A INTS1 IPCEF1 IPMK IPO8 IQANK1 IQCN IRF6 IRF8 IRS1 IRX1 ISL1 ITGA1 ITGA3 ITGB8 ITGBL1 ITPKA ITPR2 IVL IZUMO1 IZUMO1R JAK1 JAM3 JPH1 JPH4 JUP KANK4 KAT6B KBTBD3 KCNA2 KCNB2 KCNC3 KCNE4 KCNG4 KCNH5 KCNJ1 KCNJ5 KCNJ9 KCNK5 KCNK9 KCNMB4 KCNQ3 KCNS1 KCNU1 KCNV1 KCTD16 KDF1 KDM2A KDM5B KIAA0040 KIAA0408 KIAA1671 KIF12 KIF18A KIF20B KIFAP3 KLF11 KLF17 KLF8 KLHDC7A KLHDC9 KLHL32 KLHL33 KLHL38 KLHL4 KLHL42 KLLN KLRD1 KNG1 KNSTRN KRR1 KRT13 KRT15 KRT16 KRT19 KRT23 KRT81 KRT86 KRTAP3-1 KRTCAP2 KSR2 LAD1 LAMB3 LAMC2 LAMP3 LARGE2 LARP1 LARP6 LCMT1 LCNL1 LCT LDHB LDHD LDLR LDLRAD1 LEPR LEPROT LGALS8 LHX4 LHX9 LIFR LIMK1 LIPA LIPH LIPI LLGL1 LMNTD2 LOC728392 LOXL1 LOXL2 LPA LPAR1 LPAR4 LPAR6 LPIN2 LPIN3 LRATD1 LRATD2 LRCH3 LRP2BP LRP4 LRP8 LRRC14B LRRC15 LRRC26 LRRC3 LRRC31 LRRC4 LRRC4C LRRC52 LRRC75B LRRCC1 LRRN1 LRRN2 LRRN4 LRRN4CL LRRTM2 LSM10 LSM11 LTA4H LTBR LUC7L3 LY6K LYPD3 LYPLA1 LYPLAL1 MACC1 MACROD2 MAD2L2 MADD MAF MAGOHB MAL MAL2 MAN1B1 MAP2K3 MAP3K14 MAP3K21 MAP3K9 MAP4K3 MAP6D1 MAP7 MAP7D3 MAP9 MAPK13 MAPK4 MAPK7 MAPKAPK3 MARCHF4 MARCHF9 MARCKS MARVELD2 MARVELD3 MAT1A MAT2A MB MB21D2 MBLAC1 MBOAT1 MBP MC3R MCAM MCCC1 MCF2L MCF2L2 MDGA2 MDM2 MED13L MED23 MED30 MED4 MEPE MESP2 METTL13 METTL17 METTL18 MFAP2 MFSD1 MGARP MGMT MICAL2 MICALL2 MICU3 MID1 MINDY3 MIOS MKKS MKRN2OS MKS1 MLLT6 MLPH MMP10 MMP19 MMP2 MMP20 MMRN2 MNT MOCS2 MOGAT1 MORN3 MOSPD2 MPDZ MPP1 MPP4 MPPED2 MPZL2 MROH9 MRPL11 MRPL13 MRPL14 MRPL36 MRPL41 MRPL52 MRPL58 MRPS30 MRPS35 MRS2 MS4A14 MS4A15 MS4A2 MS4A7 MSANTD4 MSMB MSMO1 MSN MST1R MT1F MT1M MTARC1 MTARC2 MTBP MTF1 MTHFD2L MTMR1 MTNAP1 MTNR1B MTUS1 MUC1 MUC15 MUC17 MUCL1 MX2 MXRA7 MXRA8 MYC MYCN MYD88 MYEOV MYL12B MYL9 MYO1C MYO1H MYO5B MYO5C MYOC MYOG MYRIP MYZAP N4BP1 NAA11 NAA30 NAALADL2 NALF2 NAP1L3 NAP1L5 NARS2 NAT2 NCAM2 NDFIP2 NDNF NDST1 NDST2 NDUFB5 NDUFS6 NDUFS8 NEBL NECTIN4 NEK6 NEK7 NES NEURL1B NEUROD1 NEUROD4 NEXMIF NEXN NFE2L2 NFKBID NFRKB NIBAN2 NID1 NIPAL4 NIPSNAP3A NIPSNAP3B NIT1 NIT2 NKIRAS1 NKX6-1 NLRC5 NLRP1 NLRX1 NME5 NMNAT3 NMU NMUR2 NNT NOD2 NOS1AP NPAT NPB NPDC1 NPEPPS NPL NPNT NR1H3 NR1H4 NRAP NRGN NRXN3 NSA2 NSFL1C NSMCE2 NSUN2 NT5E NTM NTRK1 NTSR2 NUCB2 NUDT11 NUDT17 NUDT4 NUF2 NUMA1 NXNL2 NXPH1 NYX OAS1 OASL OCIAD2 OCLN ODAD1 ODR4 OLIG1 OPCML OPLAH OR13G1 OR1Q1 OR4N2 OR4X2 OR52L1 OR5M1 OR8I2 OSBPL9 OSGIN1 OSGIN2 OSR1 OSTF1 OTOG OTOR OTUD3 OXSR1 P2RX6 P2RY2 PABPC5 PACSIN1 PADI3 PAFAH1B2 PAH PALMD PANK1 PAPPA PAQR7 PARD6B PARD6G PARL PATJ PAWR PAX3 PAX8 PCDH1 PCDH15 PCDH8 PCDH9 PCDHA1 PCDHA3 PCDHA5 PCDHGA1 PCDHGA10 PCDHGA11 PCDHGA2 PCDHGA5 PCDHGA6 PCDHGA7 PCDHGA8 PCDHGA9 PCDHGB2 PCDHGB4 PCDHGB5 PCDHGB7 PCDHGC5 PCLO PCNX2 PCP4L1 PDCD1LG2 PDCD6IP PDE1B PDGFC PDGFRB PDK1 PDLIM1 PDZK1 PEBP1 PELO PEX11A PEX13 PEX16 PFKFB2 PFKM PFN3 PGAP4 PGAP6 PGBD5 PGC PGCKA1 PGLS PGR PGS1 PHC2 PHLDB2 PIEZO2 PIGM PIGS PIK3C2G PIM2 PIP PIP5K1B PIPOX PITRM1 PIWIL1 PKD1L1 PKD2L2 PKHD1 PKHD1L1 PKNOX2 PKP2 PLA2G2D PLA2G4F PLAAT1 PLAC1 PLAC8 PLAT PLAU PLCB1 PLCG2 PLEK2 PLEKHA2 PLEKHD1 PLEKHF1 PLEKHG3 PLEKHG4 PLEKHG7 PLEKHM2 PLIN2 PLP2 PLPP4 PLPP5 PLPPR1 PNPLA4 PNPLA7 POFUT1 POGK POGLUT2 POLR1D POLR1F POLR2D POLR2M POMT2 PON1 PON3 POPDC1 POTEF POU2AF2 POU2F1 POU2F3 PPEF1 PPIF PPL PPM1H PPP1R13B PPP1R9B PPP2CA PPP2R1B PPP2R5E PPP4R1 PRCD PRDM4 PRDM7 PRDX6 PRELID1 PRG2 PRIM2 PRIMA1 PRKD3 PRKG1 PRLR PROC PROM2 PROX1 PRPS1 PRR15L PRR18 PRR5-ARHGAP8 PRRC2C PRRG4 PRSS22 PRSS8 PRXL2A PRXL2B PSD PSG6 PTEN PTER PTGER3 PTH2R PTHLH PTK2 PTPN6 PTPRK PTPRN2 PTPRT PUM2 PUS3 PUS7L PXYLP1 QNG1 RAB11FIP1 RAB17 RAB19 RAB25 RAB27B RAB3GAP2 RAB6C RAD23B RAI14 RAI2 RALGPS2 RAPGEF5 RAPGEFL1 RARRES1 RASEF RASGEF1B RASSF5 RASSF6 RBBP8NL RBM11 RBM15B RBM20 RBM47 RCN3 RDH11 RDH12 RDH16 RECK REEP4 REPS2 RERE RET REXO2 RFESD RFX6 RGS16 RGS5 RGS6 RGS7 RGS8 RGS9 RHBG RHCG RHOD RHPN2 RIMBP2 RIN1 RIN3 RIPK1 RIPK2 RIPOR1 RND1 RNF128 RNF180 RNF223 RNF225 RNF24 RNFT2 ROBO3 RORC RPL26 RPL26L1 RPL28 RPL37A RPP30 RPRM RPS6KA3 RPUSD4 RRAD RRM2 RRP15 RSPO4 RSRC1 RTKN RTKN2 RTL3 RTN4RL1 RUSF1 RXRG SACK1B SACK1F SACK1H SALL1 SAMD12 SAMD3 SAMD5 SAMD9L SAT1 SATB1 SAXO6 SBF2 SBNO2 SC5D SCAF8 SCARB2 SCEL SCGB1D2 SCGB3A1 SCML1 SCN4B SCNN1B SCNN1G SCT SCYL3 SDE2 SDHAF4 SDHD SDK2 SDR16C5 SEC16B SEL1L SEL1L2 SELENBP1 SELL SEMA3C SEMA3F SENP3 SEPTIN8 SERAC1 SERPINA1 SERPINA10 SERPINA6 SERPINB2 SERPINB5 SERPINE1 SERPINH1 SFRP1 SFRP2 SFRP4 SGK3 SGMS1 SGO1 SH2B1 SH2D3A SH2D4B SH2D5 SH3BGRL3 SH3BP4 SH3GL3 SH3RF3 SH3TC1 SH3TC2 SHCBP1L SHISA9 SHLD2 SHOX2 SHROOM2 SIDT1 SIGIRR SIRAL1 SIX3 SKAP1 SKIC8 SLAMF9 SLC11A2 SLC13A3 SLC14A2 SLC15A4 SLC16A1 SLC16A4 SLC16A6 SLC17A6 SLC1A5 SLC1A7 SLC20A1 SLC22A31 SLC23A1 SLC24A2 SLC24A3 SLC25A15 SLC25A16 SLC25A23 SLC25A29 SLC25A38 SLC26A1 SLC27A5 SLC28A3 SLC2A1 SLC2A14 SLC2A2 SLC2A3 SLC35F2 SLC37A3 SLC37A4 SLC38A1 SLC39A2 SLC43A3 SLC46A2 SLC48A1 SLC49A3 SLC4A4 SLC52A2 SLC52A3 SLC5A2 SLC60A1 SLC67A1 SLC7A2 SLC7A7 SLC9A2 SLC9A8 SLFN13 SLU7 SLX4IP SMARCA1 SMC2 SMG5 SMG9 SMIM10 SMIM3 SMIM31 SMIM43 SNAI3 SNAPC1 SNCA SNX13 SNX16 SNX19 SOAT1 SOD3 SORBS3 SORCS1 SORL1 SOS2 SOWAHA SOWAHB SOWAHC SOX14 SOX2 SP110 SP4 SP9 SPA17 SPAAR SPACDR SPAG7 SPARC SPATA16 SPATA17 SPATA20 SPATA2L SPATA31E1 SPDEF SPINK1 SPINK14 SPINT1 SPINT2 SPMAP2L SPMIP5 SPMIP7 SPO11 SPSB1 SPTSSB SRL SRPRA SRPX2 SSH3 SSR2 SSTR1 ST14 ST3GAL4 ST3GAL5 ST6GAL1 ST6GALNAC4 ST8SIA2 ST8SIA6 STEAP4 STMN2 STMND1 STPG2 STT3A STX17 STX19 STXBP5 STXBP5L SUCO SULF1 SULF2 SULT1A1 SULT2B1 SULT6B1 SUMF2 SUSD4 SV2B SV2C SVIP SWI5 SYK SYNC SYNPO2 SYNPO2L SYTL2 SYTL3 TACR1 TACSTD2 TADA1 TAF15 TAF1A TAF2 TAF6 TAGLN TARS1 TAS2R14 TBC1D30 TBC1D31 TBC1D5 TBL1XR1 TBX18 TBX4 TBXAS1 TC2N TCIRG1 TCN1 TDRD12 TDRD5 TEDC1 TENT4A TESMIN TET2 TET3 TEX12 TEX48 TFAP2A TFAP2B TFF3 TFPI2 TGFA TGFB2 TGFBRAP1 TGIF1 TGM1 TGM2 TGM4 THNSL2 THRB THRSP TIMM10B TIMM8B TINAGL1 TIPE1 TIRAP TJP2 TJP3 TLCD4 TLE1 TLE4 TLNRD1 TLR2 TLR5 TM7SF2 TMC4 TMC5 TMCO1 TMEM106B TMEM11 TMEM132E TMEM135 TMEM139 TMEM144 TMEM154 TMEM171 TMEM184A TMEM200A TMEM218 TMEM230 TMEM232 TMEM238 TMEM239 TMEM240 TMEM25 TMEM260 TMEM268 TMEM273 TMEM45B TMEM52 TMEM61 TMEM9 TMPRSS11D TMPRSS13 TMSB4X TMTC2 TNFAIP1 TNFAIP6 TNFRSF10A TNFRSF10C TNFRSF10D TNFRSF1B TNFSF10 TNFSF13 TNFSF15 TNK2 TNKS2 TNNI2 TNNT2 TNR TNRC6C TNS3 TNS4 TOM1L1 TOMM6 TOR3A TOX2 TP53INP1 TPD52 TPD52L1 TPM2 TPR TRA2B TRADD TRAF1 TRAFD1 TRAPPC3 TREH TRH TRIL TRIM14 TRIM25 TRIM3 TRIM44 TRIM5 TRIM66 TRIM67 TRIM69 TRIO TRMT9B TRO TRPV3 TRPV6 TSPAN1 TSPAN13 TSPAN7 TSTD1 TTC12 TTC22 TTC29 TTC36 TTC39A TTC39C TTC9B TTF1 TTPA TUBA1C TUBB4B TUBG2 TUFT1 TUSC1 TWIST2 TYW2 U2SURP UBA3 UCP2 UGT2B7 UGT3A2 ULK1 UNC13D UNC93B1 UNK UPK3A UPP1 UQCRC1 USF3 USH1C USP31 USP53 UTP25 UXS1 UXT VAMP4 VAMP8 VASH2 VAV1 VDAC1 VIP VIPR1 VNN2 VPS37C VPS41 VSIG10 VSIG2 VSIG8 VSIR VTCN1 VWA1 VWA2 VWA5A VWA5B2 WAPL WASF3 WDR17 WDR26 WDR31 WDR5 WFIKKN1 WHRN WIPF1 WNT11 WNT2B WRAP73 WSB1 WT1 WWC1 WWC3 WWP1 XBP1 XK XKR6 XPO7 XRCC2 XYLB YIPF5 YOD1 ZBED2 ZBED8L ZBTB37 ZBTB44 ZC3H12A ZC3H12C ZDBF2 ZDHHC17 ZDHHC8 ZFAND1 ZFP64 ZFX ZFYVE19 ZG16B ZHX2 ZIC1 ZIC4 ZIK1 ZMYM2 ZNF132 ZNF157 ZNF202 ZNF217 ZNF236 ZNF24 ZNF296 ZNF3 ZNF334 ZNF33B ZNF366 ZNF385A ZNF385D ZNF395 ZNF416 ZNF438 ZNF471 ZNF484 ZNF502 ZNF552 ZNF587B ZNF595 ZNF620 ZNF644 ZNF648 ZNF699 ZNF704 ZNF714 ZNF716 ZNF718 ZNF724 ZNF727 ZNF729 ZNF736 ZNF750 ZNF792 ZNF880 ZNF98 ZNF99 ZNFX1 ZSCAN10 ZSCAN16 ZSWIM6 ZW10
